Paper: PMC6923954
Gene lists read by software from the paper's tables and supplementary files (Rummagene). Names were converted to human gene symbols, whatever the organism studied; row order is not kept.

Column: 13012_2019_952_MOESM2_ESM.docx-1-S1
Caption: by the Preferred Reporting Items for Systematic Reviews and Meta-Analysis (PRISMA) reporting standards [31, 3**2**]  Additional file 2. Concept key terms and search strategy
Genes (15): RPS13, RPS15, RPS16, RPS17, RPS18, RPS19, RPS20, RPS21, RPS23, RPS24, RPS25, RPS26, RPS27, RPS28, RPS5
